Source: Rummagene, which extracts columns of genes from supplementary tables. Genes are given as human symbols even where the study used another organism, and not in the table's order.

Genes (13): HTR1F, IL1RAPL1, KDM4B, MRPS18C, PDCL3, PMCH, PTGS1, RASAL1, RNF227, RSPO1, SERGEF, SLC16A1, SLC25A48
Column: 41540_2019_90_MOESM4_ESM.xlsx-BRCA_GeneSets-Unnamed_868
Caption: of the data, the clusters of co-expression (subsequently referred to as modules, Supplemental Table **2**)  Supplemental Table 2

Genes (11): HTR2A, IL1RAPL2, LINGO1, MRPS22, PDE6D, PML, PTK2B, RASD2, SGO1, SLC16A10, ZNF789
Column: 41540_2019_90_MOESM4_ESM.xlsx-BRCA_GeneSets-Unnamed_869
Caption: of the data, the clusters of co-expression (subsequently referred to as modules, Supplemental Table **2**)  Supplemental Table 2

Genes (14): HTR2C, IL33R, KIAA0040, LIPH, MRPS27, PDE8A, POLH, PTPN6, RASGEF1A, RUNX1T1, SGO2, SLC18B1, SLC35B4, ZRANB3
Column: 41540_2019_90_MOESM4_ESM.xlsx-BRCA_GeneSets-Unnamed_870
Caption: of the data, the clusters of co-expression (subsequently referred to as modules, Supplemental Table **2**)  Supplemental Table 2

Genes (14): HTR3A, IL3, KIAA0232, LMAN2L, MRPS35, PDHX, POMC, PTPN7, RASGEF1C, RUNX2, SHCBP1, SLC23A2, SLC35D3, SNRPC
Column: 41540_2019_90_MOESM4_ESM.xlsx-BRCA_GeneSets-Unnamed_871
Caption: of the data, the clusters of co-expression (subsequently referred to as modules, Supplemental Table **2**)  Supplemental Table 2

Genes (11): HTR3B, KGD4, LMLN, PDIA3, POU2F2, PTPN22, RASSF9, RUSC2, SLC36A1, SNRPD2, ZWILCH
Column: 41540_2019_90_MOESM4_ESM.xlsx-BRCA_GeneSets-Unnamed_872
Caption: of the data, the clusters of co-expression (subsequently referred to as modules, Supplemental Table **2**)  Supplemental Table 2

Genes (15): HTR4, IL5, KIAA0753, LMNTD2, MRS2, PDS5A, PPM1M, PTPRC, RASSF10, SALL1, SIAH1, SLC25A27, SLC37A3, SORBS3, ZWINT
Column: 41540_2019_90_MOESM4_ESM.xlsx-BRCA_GeneSets-Unnamed_873
Caption: of the data, the clusters of co-expression (subsequently referred to as modules, Supplemental Table **2**)  Supplemental Table 2

Genes (14): HTR5A, IL5RA, KIAA0825, LMTK3, MSH3, PDZD8, PPM1N, RBMS1, SALL4, SIGMAR1, SLC26A7, SLC38A4, SOX13, ZYG11A
Column: 41540_2019_90_MOESM4_ESM.xlsx-BRCA_GeneSets-Unnamed_874
Caption: of the data, the clusters of co-expression (subsequently referred to as modules, Supplemental Table **2**)  Supplemental Table 2

Genes (13): HTR6, IL9, KIAA1191, LMX1B, MSL2, PPP1R16B, PTPRE, RBP1, SAMD4A, SIRT4, SLC27A6, SLC38A5, SPACA6
Column: 41540_2019_90_MOESM4_ESM.xlsx-BRCA_GeneSets-Unnamed_875
Caption: of the data, the clusters of co-expression (subsequently referred to as modules, Supplemental Table **2**)  Supplemental Table 2

Genes (13): HUNK, IL9R, KIAA1210, LNX1, MSMO1, PFDN5, PPP1R18, PTPRJ, RCAN1, SIX2, SLC28A3, SLC43A1, SPANXB1
Column: 41540_2019_90_MOESM4_ESM.xlsx-BRCA_GeneSets-Unnamed_876
Caption: of the data, the clusters of co-expression (subsequently referred to as modules, Supplemental Table **2**)  Supplemental Table 2

Genes (11): CRACD, HYDIN, IL11, PGAM1, PTPRO, RDH10, SATB2, SKA1, SLC34A2, SLC44A1, SPATC1L
Column: 41540_2019_90_MOESM4_ESM.xlsx-BRCA_GeneSets-Unnamed_877
Caption: of the data, the clusters of co-expression (subsequently referred to as modules, Supplemental Table **2**)  Supplemental Table 2

Genes (13): CRACDL, H2AP, IL17A, MTF2, PGBD3, PVRIG, RGL1, SAV1, SKA3, SLC35F2, SLC46A3, SLC66A3, SPIN2B
Column: 41540_2019_90_MOESM4_ESM.xlsx-BRCA_GeneSets-Unnamed_878
Caption: of the data, the clusters of co-expression (subsequently referred to as modules, Supplemental Table **2**)  Supplemental Table 2

Genes (13): CFAP92, IAPP, IL19, MTFMT, PGGT1B, PRAM1, PYHIN1, RGMA, SBF2, SKP2, SLC35F3, SLIT3, SPINT2
Column: 41540_2019_90_MOESM4_ESM.xlsx-BRCA_GeneSets-Unnamed_879
Caption: of the data, the clusters of co-expression (subsequently referred to as modules, Supplemental Table **2**)  Supplemental Table 2

Genes (10): ELAPOR1, IL21, PGK1, PRB3, RAB8B, RGN, SCARF2, SLBP, SLC35G1, SLITRK4
Column: 41540_2019_90_MOESM4_ESM.xlsx-BRCA_GeneSets-Unnamed_880
Caption: of the data, the clusters of co-expression (subsequently referred to as modules, Supplemental Table **2**)  Supplemental Table 2

Genes (12): ELAPOR2, IFNA4, IL22, MTM1, PGRMC1, PRDM1, RAB27A, SCG2, SLC2A1, SLC36A4, SMAD7, SPRR3
Column: 41540_2019_90_MOESM4_ESM.xlsx-BRCA_GeneSets-Unnamed_881
Caption: of the data, the clusters of co-expression (subsequently referred to as modules, Supplemental Table **2**)  Supplemental Table 2

Genes (13): IFNA5, IL22RA1, KIAA1328, MTMR1, PHAX, PRDM8, RAB33A, RGS2, SCG5, SLC39A12, SLC3A2, SMAD9, SPSB2
Column: 41540_2019_90_MOESM4_ESM.xlsx-BRCA_GeneSets-Unnamed_882
Caption: of the data, the clusters of co-expression (subsequently referred to as modules, Supplemental Table **2**)  Supplemental Table 2

Genes (11): IFNA6, IL25, PHF3, PRF1, RAB37, RGS9, SCHIP1, SLC41A2, SLC4A1AP, SMIM3, SPTAN1
Column: 41540_2019_90_MOESM4_ESM.xlsx-BRCA_GeneSets-Unnamed_883
Caption: of the data, the clusters of co-expression (subsequently referred to as modules, Supplemental Table **2**)  Supplemental Table 2

Genes (12): IFNA7, IL36G, KIF5C, MTURN, PHF14, PRKCB, RAB42, RGS20, SLC43A3, SLC6A9, SMOC2, SRF
Column: 41540_2019_90_MOESM4_ESM.xlsx-BRCA_GeneSets-Unnamed_884
Caption: of the data, the clusters of co-expression (subsequently referred to as modules, Supplemental Table **2**)  Supplemental Table 2

Genes (13): IFNA8, IL36RN, KIF9, MTX2, PHTF1, PRKCQ, RABGAP1L, RHBDL2, SDC1, SLC51A, SLC7A1, SMPD1, SRM
Column: 41540_2019_90_MOESM4_ESM.xlsx-BRCA_GeneSets-Unnamed_885
Caption: of the data, the clusters of co-expression (subsequently referred to as modules, Supplemental Table **2**)  Supplemental Table 2

Genes (12): IFNA10, IMPG1, KIF12, MTX3, PHTF2, RAC2, RHOV, SDC2, SLC7A5, SLPI, SMTN, SRPRB
Column: 41540_2019_90_MOESM4_ESM.xlsx-BRCA_GeneSets-Unnamed_886
Caption: of the data, the clusters of co-expression (subsequently referred to as modules, Supplemental Table **2**)  Supplemental Table 2

Genes (13): IFNA13, IMPG2, KIF16B, MMUT, PICALM, PRKD2, RAP2B, RIMS3, SEC23A, SLC7A11, SMCO4, SNAI2, SRRT
Column: 41540_2019_90_MOESM4_ESM.xlsx-BRCA_GeneSets-Unnamed_887
Caption: of the data, the clusters of co-expression (subsequently referred to as modules, Supplemental Table **2**)  Supplemental Table 2

Genes (11): IFNA14, INA, KIF27, MXD1, PIGA, PSAP, RAPGEF1, RIPK4, SMIM10L2B, SNED1, SSBP3
Column: 41540_2019_90_MOESM4_ESM.xlsx-BRCA_GeneSets-Unnamed_888
Caption: of the data, the clusters of co-expression (subsequently referred to as modules, Supplemental Table **2**)  Supplemental Table 2

Genes (10): IFNA16, INF2, KISS1R, PIGF, PSMB8, RASA3, RNASE7, SELE, SMIM20, SSRP1
Column: 41540_2019_90_MOESM4_ESM.xlsx-BRCA_GeneSets-Unnamed_889
Caption: of the data, the clusters of co-expression (subsequently referred to as modules, Supplemental Table **2**)  Supplemental Table 2

Genes (12): IFNA17, INHBC, KLHDC7A, MYEF2, PIGK, PSMB9, RASAL3, RND3, SELENOM, SLC25A13, SMO, SSU72
Column: 41540_2019_90_MOESM4_ESM.xlsx-BRCA_GeneSets-Unnamed_890
Caption: of the data, the clusters of co-expression (subsequently referred to as modules, Supplemental Table **2**)  Supplemental Table 2

Genes (12): IFNA21, INHBE, KLHDC9, MYL12A, PIGP, PSMB10, RASGRP1, RNF112, SEMA3D, SLC25A33, SMOC1, STAP2
Column: 41540_2019_90_MOESM4_ESM.xlsx-BRCA_GeneSets-Unnamed_891
Caption: of the data, the clusters of co-expression (subsequently referred to as modules, Supplemental Table **2**)  Supplemental Table 2

Genes (12): IFNB1, KLHL26, MYL12B, PIGX, PSTPIP1, RASGRP2, RNF144B, SEMA5A, SLC25A47, SMOX, SNTB2, STAT6
Column: 41540_2019_90_MOESM4_ESM.xlsx-BRCA_GeneSets-Unnamed_892
Caption: of the data, the clusters of co-expression (subsequently referred to as modules, Supplemental Table **2**)  Supplemental Table 2

Genes (12): IFNW1, INS, KLHL41, PIK3C2A, PTAFR, RASSF2, RNF145, SEMA6B, SLC26A9, SMYD1, SNX9, STIM1
Column: 41540_2019_90_MOESM4_ESM.xlsx-BRCA_GeneSets-Unnamed_893
Caption: of the data, the clusters of co-expression (subsequently referred to as modules, Supplemental Table **2**)  Supplemental Table 2

Genes (12): IGFBP1, INSL4, KLHL42, MYNN, PIK3CA, PTGDS, RASSF4, RNF148, SLC30A6, SNORC, SNX21, STPG1
Column: 41540_2019_90_MOESM4_ESM.xlsx-BRCA_GeneSets-Unnamed_894
Caption: of the data, the clusters of co-expression (subsequently referred to as modules, Supplemental Table **2**)  Supplemental Table 2

Genes (11): INSL5, KRT8, MYO5C, PIK3CB, PTGER2, RASSF5, RNF149, SLC35B3, SNTB1, SNX29, STRN4
Column: 41540_2019_90_MOESM4_ESM.xlsx-BRCA_GeneSets-Unnamed_895
Caption: of the data, the clusters of co-expression (subsequently referred to as modules, Supplemental Table **2**)  Supplemental Table 2

Genes (11): IGHMBP2, INSRR, MYOF, PIK3R4, PTGER4, RBP5, RNF150, SLCO4C1, SNX33, SOCS3, STX1A
Column: 41540_2019_90_MOESM4_ESM.xlsx-BRCA_GeneSets-Unnamed_896
Caption: of the data, the clusters of co-expression (subsequently referred to as modules, Supplemental Table **2**)  Supplemental Table 2

Genes (13): ARK2C, DRC11, IHH, KRT18, MYOT, PIN4, PTGIR, RCSD1, SERPINB7, SLITRK5, SOCS5, SORBS2, STX10
Column: 41540_2019_90_MOESM4_ESM.xlsx-BRCA_GeneSets-Unnamed_897
Caption: of the data, the clusters of co-expression (subsequently referred to as modules, Supplemental Table **2**)  Supplemental Table 2

Genes (13): IKBKG, IQSEC3, KRT19, N4BP2L1, PJA2, PTGS1, RELB, RNF175, SERPINF1, SLURP1, SORCS2, SOS1, SUGP1
Column: 41540_2019_90_MOESM4_ESM.xlsx-BRCA_GeneSets-Unnamed_898
Caption: of the data, the clusters of co-expression (subsequently referred to as modules, Supplemental Table **2**)  Supplemental Table 2

Genes (12): HEMK2, IKZF2, IRGC, PKN2, PTK2B, RENBP, RNF182, SERPING1, SMARCAL1, SOSTDC1, SOWAHC, SULT1E1
Column: 41540_2019_90_MOESM4_ESM.xlsx-BRCA_GeneSets-Unnamed_899
Caption: of the data, the clusters of co-expression (subsequently referred to as modules, Supplemental Table **2**)  Supplemental Table 2

Genes (13): IL1RAPL1, IRS4, KSR2, NAA15, PKP2, PTPN6, RGL4, RNF217, SERPINH1, SMC1A, SOX4, SPARC, SUPT3H
Column: 41540_2019_90_MOESM4_ESM.xlsx-BRCA_GeneSets-Unnamed_900
Caption: of the data, the clusters of co-expression (subsequently referred to as modules, Supplemental Table **2**)  Supplemental Table 2

Genes (13): IL1RAPL2, ISL1, L3MBTL1, NAA25, PLA2G12A, PTPN7, RGPD1, ROPN1, SFRP2, SMC2, SOX8, SPATS2L, SUPT5H
Column: 41540_2019_90_MOESM4_ESM.xlsx-BRCA_GeneSets-Unnamed_901
Caption: of the data, the clusters of co-expression (subsequently referred to as modules, Supplemental Table **2**)  Supplemental Table 2

Genes (12): IL33R, LARGE1, NAA35, PLEKHA1, PTPN22, RGS1, ROPN1B, SFRP4, SMC4, SOX9, SPECC1, SUPV3L1
Column: 41540_2019_90_MOESM4_ESM.xlsx-BRCA_GeneSets-Unnamed_902
Caption: of the data, the clusters of co-expression (subsequently referred to as modules, Supplemental Table **2**)  Supplemental Table 2

Genes (11): IL3, ITGA2B, NAA50, PLEKHA3, PTPRC, RGS10, ROR1, SFXN3, SMC6, SPHK1, SURF4
Column: 41540_2019_90_MOESM4_ESM.xlsx-BRCA_GeneSets-Unnamed_903
Caption: of the data, the clusters of co-expression (subsequently referred to as modules, Supplemental Table **2**)  Supplemental Table 2

Genes (11): ITGA10, LCA5L, NACA, PLEKHA5, RGS18, RPA4, SGCD, SMIM10L1, SOX10, SPINK1, SUV39H1
Column: 41540_2019_90_MOESM4_ESM.xlsx-BRCA_GeneSets-Unnamed_904
Caption: of the data, the clusters of co-expression (subsequently referred to as modules, Supplemental Table **2**)  Supplemental Table 2

Genes (12): IL5, ITIH2, LCN12, NACA2, PLEKHB2, PTPRE, RGS19, SGIP1, SMIM13, SOX11, SPOCD1, SYN1
Column: 41540_2019_90_MOESM4_ESM.xlsx-BRCA_GeneSets-Unnamed_905
Caption: of the data, the clusters of co-expression (subsequently referred to as modules, Supplemental Table **2**)  Supplemental Table 2

Genes (13): IL5RA, ITPKC, LCORL, MTLN, NAF1, PLRG1, PTPRJ, RHOF, RRAGC, SH3BGRL2, SP6, SPOCK1, SYT3
Column: 41540_2019_90_MOESM4_ESM.xlsx-BRCA_GeneSets-Unnamed_906
Caption: of the data, the clusters of co-expression (subsequently referred to as modules, Supplemental Table **2**)  Supplemental Table 2

Genes (12): IL9, IVL, LDLRAD4, NAP1L1, PLS1, PTPRO, RHOG, RRAGD, SMPDL3B, SPAAR, SPON1, SZRD1
Column: 41540_2019_90_MOESM4_ESM.xlsx-BRCA_GeneSets-Unnamed_907
Caption: of the data, the clusters of co-expression (subsequently referred to as modules, Supplemental Table **2**)  Supplemental Table 2

Genes (11): IL9R, LEF1, PMS1, PVRIG, RIN3, RRAS2, SH3PXD2B, SMPX, SPHKAP, SPON2, TAF12
Column: 41540_2019_90_MOESM4_ESM.xlsx-BRCA_GeneSets-Unnamed_908
Caption: of the data, the clusters of co-expression (subsequently referred to as modules, Supplemental Table **2**)  Supplemental Table 2

Genes (13): IL11, JPH3, LETM1, NBPF3, PNN, PYHIN1, RIPOR2, RSPO4, SH3RF3, SMYD2, SPINK6, SPRED1, TAMM41
Column: 41540_2019_90_MOESM4_ESM.xlsx-BRCA_GeneSets-Unnamed_909
Caption: of the data, the clusters of co-expression (subsequently referred to as modules, Supplemental Table **2**)  Supplemental Table 2

Genes (14): IL17A, KALRN, LETM2, LOC102724197, NCBP1, PNO1, RAB8B, RNASE1, RSU1, SHF, SNIP1, SPSB1, SRPK3, TATDN2
Column: 41540_2019_90_MOESM4_ESM.xlsx-BRCA_GeneSets-Unnamed_910
Caption: of the data, the clusters of co-expression (subsequently referred to as modules, Supplemental Table **2**)  Supplemental Table 2

Genes (11): IL19, KCNA1, LFNG, NCBP2, PNRC2, RAB27A, RNASE2, RYR1, SHISA2, SRGAP2B, SRSF12
Column: 41540_2019_90_MOESM4_ESM.xlsx-BRCA_GeneSets-Unnamed_911
Caption: of the data, the clusters of co-expression (subsequently referred to as modules, Supplemental Table **2**)  Supplemental Table 2

Genes (10): IL21, KCNA4, LIAS, NCKAP1, RAB33A, RNASE6, RYR2, SHISA6, ST3GAL6, TBC1D17
Column: 41540_2019_90_MOESM4_ESM.xlsx-BRCA_GeneSets-Unnamed_912
Caption: of the data, the clusters of co-expression (subsequently referred to as modules, Supplemental Table **2**)  Supplemental Table 2

Genes (11): IL22, KCNAB3, LIMCH1, NCOA1, RAB37, RNASET2, RYR3, SHISAL1, SRPX2, ST8SIA1, TBC1D22B
Column: 41540_2019_90_MOESM4_ESM.xlsx-BRCA_GeneSets-Unnamed_913
Caption: of the data, the clusters of co-expression (subsequently referred to as modules, Supplemental Table **2**)  Supplemental Table 2

Genes (13): IL22RA1, KCNB2, LIN7A, LONRF2, NCOA4, POC5, RAB42, RNF19B, S1PR5, SHOX2, SNRNP48, SSPN, TBCB
Column: 41540_2019_90_MOESM4_ESM.xlsx-BRCA_GeneSets-Unnamed_914
Caption: of the data, the clusters of co-expression (subsequently referred to as modules, Supplemental Table **2**)  Supplemental Table 2

Genes (12): IL25, KCNC3, NDFIP1, POLE3, RABGAP1L, RNF130, S100A1, SIPA1L1, SNRPA, ST3GAL3, STAC, TBCC
Column: 41540_2019_90_MOESM4_ESM.xlsx-BRCA_GeneSets-Unnamed_915
Caption: of the data, the clusters of co-expression (subsequently referred to as modules, Supplemental Table **2**)  Supplemental Table 2

Genes (12): DENND2B, IL36G, KCNE1, LRBA, NDUFA12, POLK, RAC2, RNF166, S100A2, SKI, SNRPA1, STAC2
Column: 41540_2019_90_MOESM4_ESM.xlsx-BRCA_GeneSets-Unnamed_916
Caption: of the data, the clusters of co-expression (subsequently referred to as modules, Supplemental Table **2**)  Supplemental Table 2

Genes (12): IL36RN, KCNE2, LRFN2, NDUFAF1, POLR3B, RAP2B, ROBO1, S100A3, SLC2A13, SNRPD1, ST6GAL2, STEAP1B
Column: 41540_2019_90_MOESM4_ESM.xlsx-BRCA_GeneSets-Unnamed_917
Caption: of the data, the clusters of co-expression (subsequently referred to as modules, Supplemental Table **2**)  Supplemental Table 2

Genes (12): IMPG1, KCNH1, LRG1, NDUFAF2, POP4, RAPGEF1, S100A7, SLC6A1, SNRPG, ST6GALNAC5, STEAP3, TECPR1
Column: 41540_2019_90_MOESM4_ESM.xlsx-BRCA_GeneSets-Unnamed_918
Caption: of the data, the clusters of co-expression (subsequently referred to as modules, Supplemental Table **2**)  Supplemental Table 2

Genes (12): IMPG2, KCNH4, LRGUK, NDUFAF4, POP5, RASA3, S100A7A, SLC6A6, SPACA4, ST8SIA2, STK32A, TECR
Column: 41540_2019_90_MOESM4_ESM.xlsx-BRCA_GeneSets-Unnamed_919
Caption: of the data, the clusters of co-expression (subsequently referred to as modules, Supplemental Table **2**)  Supplemental Table 2

Genes (12): INA, KCNIP1, LRIG1, NDUFB3, PPA1, RASAL3, S100A8, SLC12A4, SPAG5, STARD9, STK33, TEX261
Column: 41540_2019_90_MOESM4_ESM.xlsx-BRCA_GeneSets-Unnamed_920
Caption: of the data, the clusters of co-expression (subsequently referred to as modules, Supplemental Table **2**)  Supplemental Table 2

Genes (12): INF2, KCNJ1, LRP1B, NDUFB5, PPA2, RASGRP1, RUBCNL, S100A9, SLC20A1, SPATS2, STK38, TFE3
Column: 41540_2019_90_MOESM4_ESM.xlsx-BRCA_GeneSets-Unnamed_921
Caption: of the data, the clusters of co-expression (subsequently referred to as modules, Supplemental Table **2**)  Supplemental Table 2

Genes (12): INHBC, KCNJ4, LRP2, NDUFC1, PPCDC, RASGRP2, S100A13, SLC24A2, SPC24, STMN2, STOX2, TFEB
Column: 41540_2019_90_MOESM4_ESM.xlsx-BRCA_GeneSets-Unnamed_922
Caption: of the data, the clusters of co-expression (subsequently referred to as modules, Supplemental Table **2**)  Supplemental Table 2

Genes (12): INHBE, KCNJ5, NDUFS1, PPCS, RASSF2, RUNX3, S100B, SLC25A48, SPC25, STON1, STX19, TFPT
Column: 41540_2019_90_MOESM4_ESM.xlsx-BRCA_GeneSets-Unnamed_923
Caption: of the data, the clusters of co-expression (subsequently referred to as modules, Supplemental Table **2**)  Supplemental Table 2

Genes (12): KCNJ9, LRP10, NDUFS4, PPHLN1, RASSF4, S1PR2, SAA4, SLC26A2, SPDL1, STX2, SVIL, THAP8
Column: 41540_2019_90_MOESM4_ESM.xlsx-BRCA_GeneSets-Unnamed_924
Caption: of the data, the clusters of co-expression (subsequently referred to as modules, Supplemental Table **2**)  Supplemental Table 2

Genes (11): INS, KCNJ13, LRPAP1, NECAB1, PPIF, RASSF5, S1PR4, SACS, SPIN4, SVOPL, THOP1
Column: 41540_2019_90_MOESM4_ESM.xlsx-BRCA_GeneSets-Unnamed_925
Caption: of the data, the clusters of co-expression (subsequently referred to as modules, Supplemental Table **2**)  Supplemental Table 2

Genes (12): DNAAF11, INSL4, KCNJ14, NEO1, RBP5, S100A4, SAMD5, SLC35B4, SPTBN2, STXBP1, SYCE1L, TIMM13
Column: 41540_2019_90_MOESM4_ESM.xlsx-BRCA_GeneSets-Unnamed_926
Caption: of the data, the clusters of co-expression (subsequently referred to as modules, Supplemental Table **2**)  Supplemental Table 2

Genes (13): INSL5, KCNJ15, LRRC8E, PPIP5K2, RCSD1, RMP64, S100A6, SATB1, SLC35D3, SRD5A1, SUGCT, SYCP2L, TIMM17B
Column: 41540_2019_90_MOESM4_ESM.xlsx-BRCA_GeneSets-Unnamed_927
Caption: of the data, the clusters of co-expression (subsequently referred to as modules, Supplemental Table **2**)  Supplemental Table 2

Genes (12): INSRR, KCNK7, LRRC23, NEXMIF, PPM1B, RELB, SAMD3, SBK1, SLC36A1, SULF1, SYNM, TIMM29
Column: 41540_2019_90_MOESM4_ESM.xlsx-BRCA_GeneSets-Unnamed_928
Caption: of the data, the clusters of co-expression (subsequently referred to as modules, Supplemental Table **2**)  Supplemental Table 2

Genes (13): DRC11, KCNK10, LRRC27, NFE2L2, PPP1CC, RELT, SAMHD1, SCARA3, SLC37A3, SRPK1, SULF2, SYT8, TIMM44
Column: 41540_2019_90_MOESM4_ESM.xlsx-BRCA_GeneSets-Unnamed_929
Caption: of the data, the clusters of co-expression (subsequently referred to as modules, Supplemental Table **2**)  Supplemental Table 2

Genes (12): IQSEC3, KCNMB2, LRRC31, PPP1R1C, RENBP, SAMSN1, SCEL, SLC38A4, SSR1, SUSD5, TBC1D1, TJAP1
Column: 41540_2019_90_MOESM4_ESM.xlsx-BRCA_GeneSets-Unnamed_930
Caption: of the data, the clusters of co-expression (subsequently referred to as modules, Supplemental Table **2**)  Supplemental Table 2

Genes (11): IRGC, KCNMB3, NFXL1, PPP1R2, RGL4, SASH3, SLC38A5, ST3GAL4, SUSD6, TBX19, TM9SF4
Column: 41540_2019_90_MOESM4_ESM.xlsx-BRCA_GeneSets-Unnamed_931
Caption: of the data, the clusters of co-expression (subsequently referred to as modules, Supplemental Table **2**)  Supplemental Table 2

Genes (12): IRS4, KCNMB4, LRRC46, NFYB, PPP1R3E, RGPD1, SAT1, SCN2B, SLC39A14, STAM, SV2A, TMCO4
Column: 41540_2019_90_MOESM4_ESM.xlsx-BRCA_GeneSets-Unnamed_932
Caption: of the data, the clusters of co-expression (subsequently referred to as modules, Supplemental Table **2**)  Supplemental Table 2

Genes (12): ISL1, LRRC49, NGB, PPP1R12A, RGS1, RNF227, SCPEP1, SLC43A1, STAMBP, SYDE1, TCF3, TMED1
Column: 41540_2019_90_MOESM4_ESM.xlsx-BRCA_GeneSets-Unnamed_933
Caption: of the data, the clusters of co-expression (subsequently referred to as modules, Supplemental Table **2**)  Supplemental Table 2

Genes (12): KCNQ2, LINGO1, LRRC56, NGDN, PPP2CA, RGS10, SCRG1, SLC44A1, STARD7, SYN3, TCF7L1, TMED9
Column: 41540_2019_90_MOESM4_ESM.xlsx-BRCA_GeneSets-Unnamed_934
Caption: of the data, the clusters of co-expression (subsequently referred to as modules, Supplemental Table **2**)  Supplemental Table 2

Genes (14): ITGA2B, KCNQ3, LIPH, LRRC73, NGLY1, PPP3CA, RGS18, SCIMP, SDK2, SLC46A3, STIL, SYNDIG1, TCF7L2, TMEM39B
Column: 41540_2019_90_MOESM4_ESM.xlsx-BRCA_GeneSets-Unnamed_935
Caption: of the data, the clusters of co-expression (subsequently referred to as modules, Supplemental Table **2**)  Supplemental Table 2

Genes (14): ITGA10, KCNS1, LMAN2L, LRRC75B, NGRN, PPP3CB, RGS19, SCML4, SEC14L4, SLIT3, STIP1, SYNE1, TDRD6, TMEM41A
Column: 41540_2019_90_MOESM4_ESM.xlsx-BRCA_GeneSets-Unnamed_936
Caption: of the data, the clusters of co-expression (subsequently referred to as modules, Supplemental Table **2**)  Supplemental Table 2

Genes (12): ITIH2, KCNU1, LMLN, LRRIQ1, NHLRC2, PPTC7, RHOF, SERPINB5, SLITRK4, STK25, SYNPO, TES
Column: 41540_2019_90_MOESM4_ESM.xlsx-BRCA_GeneSets-Unnamed_937
Caption: of the data, the clusters of co-expression (subsequently referred to as modules, Supplemental Table **2**)  Supplemental Table 2

Genes (14): ITPKC, KCNV2, LMNTD2, LRSAM1, NIF3L1, PPWD1, RHOG, SDC3, SERPINB8, SMAD7, STK26, SYT15, TEX10, TMEM127
Column: 41540_2019_90_MOESM4_ESM.xlsx-BRCA_GeneSets-Unnamed_938
Caption: of the data, the clusters of co-expression (subsequently referred to as modules, Supplemental Table **2**)  Supplemental Table 2

Genes (14): IVL, KCTD17, LMTK3, LRTOMT, NIFK, PRDM4, RIN3, SDCBP, SERPINE2, SMAD9, STMP1, TAGLN, TF, TMEM147
Column: 41540_2019_90_MOESM4_ESM.xlsx-BRCA_GeneSets-Unnamed_939
Caption: of the data, the clusters of co-expression (subsequently referred to as modules, Supplemental Table **2**)  Supplemental Table 2

Genes (13): KCTD20, LMX1B, LURAP1L, NIN, PRDX3, RIPOR2, SDS, SESN3, SMARCA1, STOML2, TBC1D2, TGFA, TMEM160
Column: 41540_2019_90_MOESM4_ESM.xlsx-BRCA_GeneSets-Unnamed_940
Caption: of the data, the clusters of co-expression (subsequently referred to as modules, Supplemental Table **2**)  Supplemental Table 2

Genes (12): JPH3, KDM5D, LNX1, LYPD3, NIPA1, PREPL, SECTM1, SFRP1, SMIM3, STRIP2, TBC1D2B, TMEM161A
Column: 41540_2019_90_MOESM4_ESM.xlsx-BRCA_GeneSets-Unnamed_941
Caption: of the data, the clusters of co-expression (subsequently referred to as modules, Supplemental Table **2**)  Supplemental Table 2

Genes (13): KALRN, KEL, LYPD6, NIPSNAP3A, PRIMPOL, RNASE1, SEL1L3, SGCB, SMOC2, STYK1, TBX5, TIFA, TMEM201
Column: 41540_2019_90_MOESM4_ESM.xlsx-BRCA_GeneSets-Unnamed_942
Caption: of the data, the clusters of co-expression (subsequently referred to as modules, Supplemental Table **2**)  Supplemental Table 2

Genes (12): KCNA1, KHDRBS2, LYPD6B, NKAP, PRKCI, RNASE2, SELL, SGMS2, SMPD1, SUPT7L, TIGAR, TMEM222
Column: 41540_2019_90_MOESM4_ESM.xlsx-BRCA_GeneSets-Unnamed_943
Caption: of the data, the clusters of co-expression (subsequently referred to as modules, Supplemental Table **2**)  Supplemental Table 2

Genes (11): KCNA4, LYRM9, NKIRAS1, RNASE6, SELPLG, SH3RF2, SMTN, SUV39H2, TBX15, TIGD2, TMEM259
Column: 41540_2019_90_MOESM4_ESM.xlsx-BRCA_GeneSets-Unnamed_944
Caption: of the data, the clusters of co-expression (subsequently referred to as modules, Supplemental Table **2**)  Supplemental Table 2

Genes (12): KCNAB3, LZTFL1, NMD3, PRMT6, RNASET2, SEMA4D, SH3TC2, SMYD3, SVBP, TBX18, TLE1, TMSB10
Column: 41540_2019_90_MOESM4_ESM.xlsx-BRCA_GeneSets-Unnamed_945
Caption: of the data, the clusters of co-expression (subsequently referred to as modules, Supplemental Table **2**)  Supplemental Table 2

Genes (11): KCNB2, KIAA1614, LZTS2, NNT, PRPF4, RNF19B, SH3YL1, SNAI2, TCF4, TLX1, TNK1
Column: 41540_2019_90_MOESM4_ESM.xlsx-BRCA_GeneSets-Unnamed_946
Caption: of the data, the clusters of co-expression (subsequently referred to as modules, Supplemental Table **2**)  Supplemental Table 2

Genes (11): CFAP91, KCNC3, NOA1, PRPF38B, RNF130, SHC4, SNED1, SYCE2, TCN1, TM4SF18, TNPO2
Column: 41540_2019_90_MOESM4_ESM.xlsx-BRCA_GeneSets-Unnamed_947
Caption: of the data, the clusters of co-expression (subsequently referred to as modules, Supplemental Table **2**)  Supplemental Table 2

Genes (11): CLTRN, KCNE1, KIF5A, MADD, NOC3L, PRPF40A, RNF166, SERPINB9, TACC3, TDRD9, TOE1
Column: 41540_2019_90_MOESM4_ESM.xlsx-BRCA_GeneSets-Unnamed_948
Caption: of the data, the clusters of co-expression (subsequently referred to as modules, Supplemental Table **2**)  Supplemental Table 2

Genes (11): KCNE2, KIF17, MAEA, NOL8, PRPS2, ROBO1, SIM1, TAF1B, TEAD1, TMEM40, TOMM6
Column: 41540_2019_90_MOESM4_ESM.xlsx-BRCA_GeneSets-Unnamed_949
Caption: of the data, the clusters of co-expression (subsequently referred to as modules, Supplemental Table **2**)  Supplemental Table 2

Genes (10): KCNH1, MAG, NOLC1, PRRC1, SFMBT2, SINHCAF, TAF3, TEAD3, TMEM43, TPGS1
Column: 41540_2019_90_MOESM4_ESM.xlsx-BRCA_GeneSets-Unnamed_950
Caption: of the data, the clusters of co-expression (subsequently referred to as modules, Supplemental Table **2**)  Supplemental Table 2

Genes (11): KCNH3, MAGED2, NONO, PRRG4, RRAS, SGK1, SIRPA, TAF7L, TENM3, TMEM61, TPRA1
Column: 41540_2019_90_MOESM4_ESM.xlsx-BRCA_GeneSets-Unnamed_951
Caption: of the data, the clusters of co-expression (subsequently referred to as modules, Supplemental Table **2**)  Supplemental Table 2

Genes (12): KCNH4, KIR2DL2, MAGEE1, NOP58, PSIP1, SGTB, SIX3, SNTB2, TARS1, TENM4, TMEM64, TPRG1L
Column: 41540_2019_90_MOESM4_ESM.xlsx-BRCA_GeneSets-Unnamed_952
Caption: of the data, the clusters of co-expression (subsequently referred to as modules, Supplemental Table **2**)  Supplemental Table 2

Genes (11): KCNIP1, KIR2DL3, MAGI2, NPM1, PSMA3, SH2B3, SNX9, TBC1D7, TEX29, TMEM71, TPSG1
Column: 41540_2019_90_MOESM4_ESM.xlsx-BRCA_GeneSets-Unnamed_953
Caption: of the data, the clusters of co-expression (subsequently referred to as modules, Supplemental Table **2**)  Supplemental Table 2

Genes (12): KCNJ1, KIR2DL5A, MAGI3, NPTN, PSMA4, RUBCNL, SH2D1A, SKIDA1, SNX21, TBL2, TGFB1I1, TMEM108
Column: 41540_2019_90_MOESM4_ESM.xlsx-BRCA_GeneSets-Unnamed_954
Caption: of the data, the clusters of co-expression (subsequently referred to as modules, Supplemental Table **2**)  Supplemental Table 2

Genes (11): KCNJ4, KIR2DS1, MAGIX, NR2C1, PSMA5, SH2D2A, SLAIN1, SNX29, TCEANC2, TMEM131L, TRAPPC5
Column: 41540_2019_90_MOESM4_ESM.xlsx-BRCA_GeneSets-Unnamed_955
Caption: of the data, the clusters of co-expression (subsequently referred to as modules, Supplemental Table **2**)  Supplemental Table 2

Genes (13): ARHGAP42, KCNJ5, KIR2DS3, MAK, NR2C2, PSMA6, RUNX3, SH3BGRL3, SLC2A3, SNX30, TCF19, TGFBI, TRAPPC6A
Column: 41540_2019_90_MOESM4_ESM.xlsx-BRCA_GeneSets-Unnamed_956
Caption: of the data, the clusters of co-expression (subsequently referred to as modules, Supplemental Table **2**)  Supplemental Table 2

Genes (13): KCNJ9, KIR2DS5, MALRD1, NRAS, PSMD10, S1PR2, SH3BP1, SLC2A12, SNX33, TDP1, TGFBR1, TMEM139, TRAPPC12
Column: 41540_2019_90_MOESM4_ESM.xlsx-BRCA_GeneSets-Unnamed_957
Caption: of the data, the clusters of co-expression (subsequently referred to as modules, Supplemental Table **2**)  Supplemental Table 2

Genes (13): KCNJ13, KIR3DL1, MAMDC4, NRBF2, PTAR1, S1PR4, SH3KBP1, SLC2A14, SOCS5, TEAD4, TGFBRAP1, TMEM154, TREML2
Column: 41540_2019_90_MOESM4_ESM.xlsx-BRCA_GeneSets-Unnamed_958
Caption: of the data, the clusters of co-expression (subsequently referred to as modules, Supplemental Table **2**)  Supplemental Table 2

Genes (13): KCNJ14, KIR3DL3, MAML1, NRSN1, PTBP2, S100A4, SH3TC1, SLC4A11, SORCS2, TEDC2, THBS1, TMEM178B, TREX2
Column: 41540_2019_90_MOESM4_ESM.xlsx-BRCA_GeneSets-Unnamed_959
Caption: of the data, the clusters of co-expression (subsequently referred to as modules, Supplemental Table **2**)  Supplemental Table 2

Genes (13): KCNJ15, KIR3DS1, MAN2B2, NSA2, PTCD2, S100A6, SHH, SLC5A1, SOWAHC, TERT, THBS2, TMEM200C, TRIM26
Column: 41540_2019_90_MOESM4_ESM.xlsx-BRCA_GeneSets-Unnamed_960
Caption: of the data, the clusters of co-expression (subsequently referred to as modules, Supplemental Table **2**)  Supplemental Table 2

Genes (12): KCNK4, MANEAL, NSDHL, PTEN, SAMD3, SHISA8, SLC5A6, SPARC, TET1, THBS4, TMEM213, TRIM27
Column: 41540_2019_90_MOESM4_ESM.xlsx-BRCA_GeneSets-Unnamed_961
Caption: of the data, the clusters of co-expression (subsequently referred to as modules, Supplemental Table **2**)  Supplemental Table 2

Genes (12): KCNK7, KISS1, MAP3K1, NSMCE3, SAMHD1, SIGLEC1, SLC6A14, SPATA9, TET3, THY1, TMEM217, TRIM28
Column: 41540_2019_90_MOESM4_ESM.xlsx-BRCA_GeneSets-Unnamed_962
Caption: of the data, the clusters of co-expression (subsequently referred to as modules, Supplemental Table **2**)  Supplemental Table 2

Paper: PMC6459838 (part 13 of 35)
